Gene lists read by software from the paper's tables and supplementary files (Rummagene). Names were converted to human gene symbols, whatever the organism studied; row order is not kept.

Genes (708): GSK3B, RBM14, HES7, STAT1, CDC27, SLC39A4, EGFR, IER3, PDGFC, THRA, NRG1, NSD3, PGR, SNW1, PMAIP1, TRIM17, SMARCC1, SAV1, HTT, PRNP, FOXO1, VENTX, CREB3L2, MMP9, UBR5, DDX17, FANCA, SPEN, KIF1B, LIN28A, CD160, SRA1, GHR, SNRK, BCL2L11, GHRH, IQGAP1, KCNIP3, ATP8A2, AKIRIN2, HEXIM1, SHCBP1, EIF3I, CCN2, XIAP, KCNJ12, BAG1, HNF4A, SFRP1, VCAM1, NIBAN2, RPA1, PLSCR1, SRC, CD22, SYVN1, APC, MAP2K1, TRPC1, S100A8, INSR, TERT, HSPE1, GTPBP4, SIN3B, STX2, COLQ, RPLP0, ATF5, CCDC62, IL13, MTOR, BPIFB1, IL22, CCN6, DTX1, DACT3, EIF4A3, SH3GLB1, AXIN1, CDK1, GPI, THRAP3, FOXA1, DHH, PRKN, PTCH1, NCAM1, JMJD6, MTM1, CDKN1B, SRGAP1, GNA15, PRKCA, HSPA9, VTCN1, XPO1, CRYAB, CREM, S100A9, SNCG, MS4A1, IKBKB, P2RY4, PITX1, FZR1, TRAF4, EP300, CTBP2, RBCK1, ERBB3, ESRRB, ACSL5, IL31RA, MSX1, GOPC, IRF2, EIF2S1, NUMB, FOXF1, PRL, IL1B, S1PR1, SFRP4, TNF, ISX, APBB1, STK3, ROR2, ZMIZ2, MGAT3, TNFSF10, MUC4, LDB1, FANCL, UBE2D3, MEMO1, SP1, PRKCH, IL17A, MCL1, SLC2A4, ADRA2B, TGFBR2, KLHL2, RBL1, SIX3, RBM15, HIC1, DNM2, RAC1, IL33, WWOX, CD38, E2F4, ROCK1, CINP, KLF4, PROCR, CDKN1C, BCL6, HES1, PSAP, SOX11, EPHX2, WNT1, RAN, ZEB2, KLF9, HGF, RALGDS, GNA11, HSPD1, CYP1B1, YBX3, PDE3A, FGFR1, WNT5A, KRAS, DAPK3, AKT1, BRD2, CXCR1, STAP2, PARG, MST1, PIWIL2, KAT5, BRAF, MLH1, GATA6, PIM2, ARAF, GPBAR1, CEBPB, DIRAS3, MED1, MYC, BIRC3, CAMK2N2, BRCA1, PTPN2, PECAM1, IL15, HTATIP2, KLF10, PRDX2, CNR2, ARF1, RAX, CCND2, TP53, KIT, EGR2, AR, HDAC2, CDH16, BGN, DAB2, SRSF3, EIF4H, IL7R, EGLN1, HIF1A, EGR1, MYB, NRP1, BAD, PARP9, DYRK1B, VIP, BEX2, PES1, LMX1B, DKK1, ACTB, NHERF2, THRB, CBFA2T2, HOXA4, CCNDBP1, SRPK2, KLF11, TFEC, RBBP8, PARP1, KRT10, CTSB, MCF2, MSH2, MIB1, TACSTD2, RUNX2, GRP, FERD3L, PRMT2, ATE1, PPP1R15A, MAML2, BCAR1, SPARC, PPP2R1A, LNX2, FANCG, NHERF1, PTHLH, RBL2, CSNK2A1, MAOA, AHNAK, VEGFA, RND3, PTEN, POU5F1, LEF1, ATM, ERBB4, NDUFA13, PRKCD, ATAD2, CD44, EIF2AK3, LTBP1, HINT1, BCL2L1, RNF187, DEK, FBXO4, PER2, DLL1, CCDC80, ATF4, LOX, PLCG1, RELA, IL1A, BCL2, OSM, ZYX, ZIC1, WT1, P2RY2, ADCY2, IGF1, ACTN4, SETD7, YAP1, EXT1, PPM1D, B2M, JAK2, AKR1B1, IL2, FANCC, PDLIM2, LMX1A, TNFRSF11B, IL24, FZD7, DAG1, MTF1, BRD4, WNT7A, ITGB4, EIF2B1, MAML3, IGFBP7, CHEK1, ELOVL5, PTH, STMN4, VHL, TOB2, TP73, PAK1, NCK1, OGT, SLC9A3, GPC3, AGAP2, CAMKK2, VWF, DKK2, ZMIZ1, ATXN7, JUNB, PER1, IL18, IL31, DLK1, GRN, PTGS2, IGFBP5, TMEM8B, SULF1, IL6, NR3C2, TFPI2, DAXX, ANGPT1, CFTR, SF3B1, VEGFD, SLC48A1, PTP4A3, MRTFB, NFKB2, UBTF, TNFRSF11A, NODAL, CTNNB1, GH1, RIOX1, IQGAP2, TLCD3A, BAG3, PCDH11Y, ILKAP, BCAP31, LMO4, CSNK2B, RNMT, MAP3K5, MAPK7, RECK, PXN, STAT5A, RB1, CD28, BTG2, RPRD1B, GALNS, AKAP12, GON4L, CEL, DGCR8, GALR1, GNAQ, APP, EWSR1, YWHAB, PTOV1, RDH10, PDGFRA, IRF1, EOMES, DICER1, CTNNAL1, USP9X, CDK20, CDH2, S100P, HOXB13, WNT5B, ZBTB17, SP4, SERTAD1, ECT2, FOXP3, ARHGEF1, MED15, MME, PRKCG, RBPJL, STAT5B, STAT6, SLC25A4, CCND3, C1QBP, CD24, KDM1A, MBD3, LCAT, RASSF7, ADAM17, PLAC8, DSCAML1, PHIP, MAPK8IP1, CCN4, F2, CCNT1, PTTG1, CALCOCO1, APOE, FGF9, CEACAM1, CCN3, GLI1, MFSD2A, SNIP1, CASR, CYP1A1, MAPK12, BMP6, GPC6, TFF2, CGA, CAMK2D, WNK4, TEX11, PITX2, RBX1, PTPRU, CTSG, ORAI3, PDX1, PIN1, BANP, RETNLB, DHX9, EDN3, PROK1, S100A6, TF, CCDC88C, RAC3, PMS2, AIF1, COL18A1, STAT3, NRAS, JARID2, DSCAM, CTNNBIP1, EN1, RRAD, HDAC7, URGCP, CYP1A2, FGF2, TLE1, TBX3, MDK, GAST, GDF15, TSC2, ATN1, PRDM1, MAML1, CASP8AP2, TCF4, KITLG, INS, BCAR3, KLF6, NEDD4, MET, TAF6, ATF2, PTPRC, MST1R, SULF2, MRTFA, OLA1, JAG1, PSEN1, NFIX, PHB1, RBM4, NASP, YWHAZ, FOXM1, PRKAA1, EIF3E, NFKBIA, BCLAF1, KLF8, ERBB2, RDH16, TTYH1, TLX1, FANCE, TNKS, PTTG1IP, PARPBP, CCN1, SHH, SST, FUS, BMP4, NRG2, DCAF1, MSI1, PPP1R1B, NMNAT1, TLR9, CSF2, HMGB2, U2AF2, GRK6, DYRK1A, ZMPSTE24, CIC, ZNF536, RPS6KB1, PRAG1, MMP2, ITGB1, NOP58, CDC73, WNT7B, PSMD10, PADI2, EGFL7, NOTCH1, MAPK1, ITGAL, CLDN2, CSF1, DPH1, SEPTIN9, PSMB11, RBPJ, TRIM37, NOTCH4, SMARCB1, NQO2, TRPC3, FGF1, PPBP, CHUK, NFKB1, MUCL1, E2F8, NPPA, CDC25B, EIF4B, TNIK, CERT1, FANCF, NR2C2, ATOH1, REM2, FGF7, MEX3A, ESR2, BTRC, DLL3, SLC39A8, DDX3X, GTF2I, PSMD14, SRF, H1-2, AGT, HNRNPR, ESR1, PIAS1, SIRT1, NCOR1, PPP5C, CARD11, MGAT4A, SLPI, GLIS2, HBP1, ACVR1C, FGFR2, SP2, LEP, PTPN11, HRAS, IFNG, SPZ1, AGRN, E2F3, DNAJB4, FGF19, IL21, EGF, ZIC2, FBXO31, MCF2L, SRPK1, ATP8B1, CAPNS1, MDM2, CAT, RAP1GAP, MAPK3, RB1CC1, GLI2, IL4, THBS2, PORCN, PPARA, MYOC, CXXC4, TLN1, CYP11B2, FOXF2, CREB1, GLI3, SPI1, CCR2, ATP2A2, SOX6, MAT2B, SGK1, ADRB1, PRDM5, RUVBL2, NFIC, CXCL12, TWIST1, VCAN, LIF, PHLPP1, CDH13, IGF2, KHDRBS1, PTPN22, EPCAM, PLAC1, UBA1, ARHGEF2, GHRHR, NDUFAF3, NCOA3, FGF8, S100A12, FLOT1, RAF1, SYK, PINK1, PARP14, MFGE8, OGA, ACTL6A, PTPRF, ERG, MELK, AHR, FGFR3, CXCR3, NAE1, HDAC1, KAT2A, SUB1, ATIC, CYP2C9, DNMT3A, AZGP1, TP63, WBP1, DGKZ, MSGN1
Column: elife-67776-fig5-data2.xls-M33_C2vC1-2000-2020_QIAGEN_All_rights_reserved
Caption: Ingenuity pathways analysis upstream regulator analysis comparing select modules in Monocle 3 analysis

Genes (235): GATA2, TGFB3, RUNX1, OSM, CCNA1, OPN4, BCL6B, TGFB1, CYP4F2, PINK1, ITGB8, ITGA6, PLA2G5, MSTN, DCN, TAF4, SRSF5, MRTFA, ROR1, SLC6A3, IL2, FABP5, TPM3, NDRG1, TNF, FGF4, TFAP2A, ETV6, BRCA1, CCND1, LILRB1, FURIN, MAML1, SRSF6, FERMT3, HTATIP2, SMAD4, CRHR2, MAP4, PPP2R5B, PCBD1, TERT, SMAD7, PROK2, NELFB, SEMA3F, PRKAA1, CREBBP, SOX11, CCND2, CYBA, PPP1R14B, AR, TCHP, CNMD, PRKAA2, CRHR1, TWIST1, SERPINB5, SLCO1C1, NONO, DNAJA3, NCOA4, TIA1, GNA13, FGF7, TEK, GJA1, RLN2, TGFB1I1, CDK11B, B4GALNT1, RARB, MB, BARX2, PIWIL4, TEF, ESRP1, FOXF1, ERBB2, NKX3-2, ELP1, CNTF, MAPK13, GSX2, WWOX, FGF2, WSB1, TNFRSF1A, THY1, PDGFD, PPP2R2A, GJB2, PPBP, NEU3, HOXC4, FBLN2, ADGRG1, F10, GJB1, CTF1, STK16, PLIN2, APC, AGTRAP, POR, UCN3, NFE2, SOX1, GNE, SRF, TP63, DDB2, PSG1, GLRX, ARID2, SALL1, NOX1, ACTB, PIK3C2A, MYOC, EFEMP1, KDM5B, TCF7L2, IL18BP, PLA2G10, GNAI3, CCK, SRPK1, EDNRB, TP73, KRT5, UPP1, DLX4, VCAN, GMNN, PDCD10, MGP, GRN, PLXND1, ATXN1, RUNX2, HRAS, LIPG, AHR, ADORA3, WNT7B, TIMP2, HS6ST1, F2R, IL13, LLGL2, CDK6, CALCA, LAMA4, SOX9, ATP9A, GPX6, TXNIP, TEAD4, SOX3, ANGPTL6, UBD, MYOCD, ADORA2A, S100A7, ATP7A, NREP, ITGB4, SRSF3, PKD1, PDGFC, ZMYND10, MSI2, SART1, ALOX15B, COL6A3, SEMA4A, RXRA, KLF11, HOXB7, PPARA, ZNF202, CDK5R1, YWHAZ, TGFB2, SOX5, RARA, MAPT, ALOX12, ITGB1, IL1B, ERBB3, NAA10, GPC1, ID4, APBA3, HIF1AN, THPO, SPZ1, NUP62, ZFP36L1, SHOX2, NRG1, IARS1, PPARD, SOX6, HOXB8, ADAMTS9, CBX4, DPH5, CYP11B2, NCOA3, PTH, GNAQ, HHEX, CREB1, COMMD1, RAMP1, FGF13, CCN3, FZD5, MYH9, RND3, ADAM15, KIF3A, ZKSCAN3, HIF3A, NSUN6, PADI4, FOXO3, SP1, PAEP, HIPK1, CSF3
Column: elife-67776-fig5-data2.xls-M34_C1vC0-2000-2020_QIAGEN_All_rights_reserved
Caption: Ingenuity pathways analysis upstream regulator analysis comparing select modules in Monocle 3 analysis

Genes (247): OSM, ARRB1, APOC1, TP73, IL1R1, BMP7, LTBP4, PPP3R1, NOTCH1, CFH, ARRDC3, IL15, CSF3, TCF7L2, EPO, MAP2K1, PTGER4, SBDS, DES, MFSD2A, NF1, PSEN1, ADORA2A, NFE2L2, FGF8, CEBPZ, ACOX1, NR3C1, DUOXA1, CDCA4, FZD5, STAT5A, PRNP, RBCK1, HIC1, MAPK1, STK11, NFYA, GNA11, ZIC1, RELN, RAB1A, CLTRN, NKX2-1, RPS12, WWTR1, MYC, ESR1, DNAJC24, APOE, DGCR8, EN2, RASSF1, UCP1, TRPM8, CUZD1, CRTC3, LTA, AP3B1, TP53, HNF1A, OGA, GGT7, HDAC4, CNTF, ESRRG, SMAD7, HMGA2, NR1H4, IL6, RORC, MXD4, TAF4, GH1, AFM, PLB1, CDK19, CLEC1B, ZNF613, RPS11, CD38, TOX, ARNT, RBPJ, TWSG1, FN1, ZIC2, DMP1, HES1, MAP3K12, PPARA, FBXO44, SREBF1, CD44, NEUROG1, HSPBP1, ALPL, CTNNB1, FDPS, ATP1A2, SNAPC5, ITGB8, MXD3, HINT1, ESR2, RPLP2, PHC1, IRS1, SLC30A3, PRKACA, TCF4, APP, IL1B, CREB1, ATP5IF1, GNL3L, C3, NEUROD1, KDM1A, SCAP, NR1H3, BEX2, POR, CTSD, CISH, PRKCE, WSB1, DPH2, PLAG1, PAK4, MAPT, ADGRL2, RPS5, IFITM3, BRMS1, KCNE2, GAS7, TNF, CFTR, CEBPB, FFAR3, TRIM65, GGN, RPL35A, ZFHX3, SLC20A2, IL5, DPH1, CDK4, RPL12, SCARB1, CDKN2D, AHR, LIMA1, BDNF, MAP2K5, CTSG, MAPK3, ACVR2A, PDLIM7, PPP1CA, ACE, NR1H2, LIF, UGDH, CGA, PRKAA1, HNF4A, ALYREF, TPPP3, CREB3L3, ERBB2, MRTFA, SIAH2, NRF1, SETDB1, RPS18, ING2, HIF1A, BMPR2, MYOC, TRPC4AP, STEAP4, ESRRA, CCAR1, HOXA10, MBD2, HOXA9, PTH, CREB3L4, MED13, ASXL1, SREBF2, TFRC, RORA, PLCB3, GDF2, FANCC, FBXW7, FGF19, AEBP1, USF1, HNRNPAB, DKK2, JUN, RAPGEF4, INSIG1, CHD4, ADRB2, NR3C2, DHX9, NTF4, SLC9A6, HTT, SYVN1, MRTFB, IL11, G3BP1, SOD1, ANKRD13C, NUCLEOLIN, TGFB1, SOD2, CCND1, MAPK7, STAR, PKD1, ANKH, ENPP1, GIP, PAX4, SRRT, MAX, FAT1, LEP, AGT, LMO1, DNAJA4, RPL11, KDM3B, SMARCB1, RASSF5, ETV3, TREM1, FOLR1, IL13, AHI1
Column: elife-67776-fig5-data2.xls-M4_C2vC1-2000-2020_QIAGEN_All_rights_reserved
Caption: Ingenuity pathways analysis upstream regulator analysis comparing select modules in Monocle 3 analysis

Genes (1505): MESP2, FOXO3, RCAN1, BTK, AZGP1, SFTPA1, PPRC1, PRKAG3, ACIN1, THBS1, PLAA, LIN28B, CARM1, SMYD3, PCK1, IFNA10, ARF1, ITGB3, DKK1, EPAS1, GLI2, NOD1, SMAD4, GRN, ESRP1, LRP2, AIMP2, CDC20, CXXC4, TDO2, CEBPA, DAPK1, LAMA2, TWIST1, ZNF382, RAC1, HNRNPAB, SRSF1, PDLIM2, NPC1, DDIT3, F3, NKX2-1, MAFF, ETV4, TREX1, LTA, EMP2, EPCAM, IFNA16, JUND, GFI1, IL2, PIWIL2, TAL1, NPM1, P2RY14, COMMD3-BMI1, LIMS1, AMOT, RBM5, GNAS, FGF1, IL32, HMGA1, BMAL1, PHF12, TIMP1, APC, RYK, WNT3A, JARID2, ATF6, TAC1, NEUROG1, PTAFR, IFIH1, VEGFB, PGF, FOXC1, HTT, RTKN, FGFR4, TGFB2, SERPINB2, RETN, SS18, ENG, SPHK1, MYOD1, MACROH2A1, HSF2, POU2F2, IFNA14, ATR, MST1, SNAI1, LAMA4, CCN6, NAB2, RHOB, F10, FN1, IL6, BIRC3, MLLT1, TFRC, HSPA5, RHOJ, CXCL8, BCL3, GAS2L3, GDNF, HOXD3, FBXO32, MRTFA, SOST, ETHE1, LRP1, RICTOR, ALDH1A1, RTN4, BAG1, DYSF, SMAD2, FZD9, HOXA4, CD36, POLR3G, EPHB4, ABCC8, MAPK8, EGR1, IL1R1, SEMA7A, KDM1A, BTG1, SENP7, PCYT1A, ARF4, FBN1, EDN3, SCGB1A1, PDLIM7, AKT1, ARHGAP21, ZAP70, FOSL2, ARRB1, SP1, BACH1, VGLL4, SPRY1, DGAT1, COP1, AMOTL1, GNMT, RNF216, SLC12A6, NFIB, SIN3A, CDC27, IFNL1, MTPN, PTPN11, MAX, STAT6, ARID4A, SETD2, KMT2E, CGAS, CHCHD5, CCL5, CDK7, CLDN7, ATF4, CTBP1, ACTL6A, SCAP, HMGB1, IRS1, TPM3, ASH1L, FREM1, DEK, NLRX1, IL10RA, MATK, LUM, HDAC1, MASTL, DERL1, NOX4, NFKBIZ, IL24, TLR3, DDX5, CCND1, EFNA2, HIPK2, ZBP1, CBX3, POU2AF1, ELAVL1, IL17A, SYVN1, PIK3CA, ISG15, RPTOR, MIF, JUN, AR, CDH11, HNRNPA2B1, APOA2, IFNLR1, EFNA4, FOXA1, PCGF2, MVP, YWHAQ, IL26, BRAF, RASSF1, SRSF3, IL4, PKM, RXFP2, ETV1, NGF, HSPG2, CLCA2, IARS1, F2, TSC22D1, DSCAM, SMAD5, FOXL2, IL18, ARNT, SMAD1, STK11, SIAH1, NFYB, HELLS, ZBED1, KDM5A, CUX1, NEUROG3, LYPD6, ABCC9, KMT2A, EIF4G2, PSMB9, FZD8, FOXM1, NRF1, RHO, BAP1, KLF17, PTGES3, ATP8A2, WDFY2, F2RL1, CBX4, MKNK1, KRAS, FGF10, PROX1, COL4A3, ADM, FOLR1, PLK1, HOXB9, ERBB3, SFPQ, TNIK, USP8, SAG, TWIST2, PTH, SLC29A1, DLST, EFNA1, NCAM1, TNFSF10, BCS1L, ACVRL1, CAPNS1, GNRH1, DIO3, CD74, PAK2, IL18RAP, JAK1, RNF31, WWTR1, ACE2, EIF4EBP2, IGF2BP1, GLI3, NME1, EPHX2, GAST, ERBB2, PLG, TREM1, TNFSF13, IREB2, SNCA, CHEK2, PIM1, ITK, GPER1, HS6ST1, IL17RA, LCK, ECM1, SP6, BAX, INS, RAB1B, TFAP2A, EIF3M, FOXO1, WNT1, WNT5B, REL, LILRB1, MAP3K8, WWOX, PTPRJ, CREB1, BRD4, FSTL1, PRKCI, MPZ, ORMDL3, PDGFB, TNFSF11, PPP2R5C, CXCL10, EWSR1, PML, STING1, TFEB, BCL6B, FEV, EED, CHUK, TOB1, IL33, DVL2, WT1, DGCR8, HES1, ADRA1B, NFYA, CDH4, NRAS, CTBP2, BTNL2, IFNB1, SMO, IL7, PRKCZ, PLCE1, EGR3, ING1, OLIG1, MAML1, TCF7L1, ARHGDIG, IL1B, RYBP, EFNA5, TNFAIP3, LIN9, MYCN, IFNW1, ERC1, CARD8, LEF1, DNAJB6, CD40, HSPB1, GDF2, ATE1, MYH9, TIFA, HDAC3, ANXA7, NFKBIB, USP18, ABL1, OGA, MEF2D, E2F4, ASCL1, MFGE8, MED12, IL10, NFKBIA, MEN1, CFB, RB1, NFKB2, RUNX1, SMARCB1, CCNH, SOCS3, CFLAR, PTGS2, CCL2, HLX, CEBPB, CLOCK, PDGFD, TP73, IFNA8, PRDM5, PBRM1, E2F3, SELP, IKBKB, CD14, PPARGC1B, BANP, SAFB, CYP1A1, ERVW-1, ZBTB17, PRMT1, SURF1, TCIM, FGF8, ADORA2A, YAP1, SMARCA4, VEGFA, TRAF2, TFPI2, ZBTB46, AMOTL2, E2F8, GNB1, DOCK8, BMI1, HMGCR, ESRP2, BBC3, HSD17B4, DDB2, LAMB1, USP9X, RPSA, SRSF5, PTGER2, PKD1, RCHY1, NR3C2, YY1, AGAP2, TRIB3, PTGER1, KLF4, C9, CGA, NGLY1, NOD2, WWC1, SHOX, BGN, CLEC12A, IRF9, KLK4, NFAT5, APP, CTLA4, S100A7, IRF5, DSCAML1, ALB, SOD1, AHR, LMX1A, E2F6, LIMS2, MNT, KRIT1, MRAS, NFKB1, PNPT1, IFITM1, ITGAM, RANBP9, KLF6, ID2, FERMT1, COL18A1, ZNF652, TCF4, DSP, HNF1B, NDFIP1, TNFSF15, GON4L, TBK1, PARG, TIAM1, PLEC, RGS6, LASP1, FAT1, LPAR1, NR1H3, NANOG, GRP, GPI, PRKD1, ROCK2, CAV1, FAS, MAP3K7, TNKS, NBEAL2, PRKAA1, MAP2K4, CX3CR1, PAK1, HBEGF, ARRB2, NFE2L1, EGR2, CASP3, VHL, IGFBP2, RGMB, ATG16L1, LMO2, IFNAR2, MAP3K11, LPAR3, NCOA4, ADCYAP1, SOX5, IL27, CAPN3, S100P, CCN2, ELP1, GAB1, MGAT3, ENPP2, STAT1, MSC, CIC, MMP14, ERBB4, CPXM1, THRB, RHOA, HIC1, TIMP3, SCD, DAXX, CNR1, IL11RA, CBX7, RPS7, PHF1, PSAP, CBL, ELANE, ID3, OSMR, ZNF217, CARD14, SGK1, SGPL1, NUP107, RPS15, RUNX2, TANK, ACOX1, CHI3L1, SASH1, PRNP, RTN4R, SBDS, ADAM9, CTNND1, LATS2, SPINDOC, TFAP2B, TXNRD1, TRPA1, ARID1A, ARID4B, LONP1, TRADD, HMGA2, YWHAZ, IKZF2, ITCH, TET3, LARP1, HSP90B1, FGF2, MYD88, MET, IQGAP2, SAFB2, GPS2, EBI3, ADORA2B, SPINT2, RPA1, DTX1, CNR2, TNF, MITF, STAT4, IGF1R, CX3CL1, INHBA, SKIL, ANXA2, IRF1, RBL1, KDM8, DRAP1, ALKBH5, DRD5, HSPD1, MCAM, PPIG, IFI16, ROCK1, KLF9, GDF15, TRPS1, TLR1, SP2, SP110, KLK5, GNA14, CDK9, BRD7, HIF1A, DIABLO, EIF2AK3, PLCL1, FSHB, TET2, KNG1, RALGDS, IRAK3, USP22, NRG2, EFNB1, KLF2, PF4, TBX3, CITED2, TPR, MAVS, TAP1, TFR2, PTGES, TRPV2, ST6GAL1, MRTFB, BMP6, CDKN2C, NFIL3, BCOR, CAMK2N2, SF3B2, C5, NCF1, SGPP1, AGA, LMX1B, PRKN, CASP1, STIP1, NSD2, MAPK12, STX2, MAFK, SATB2, PEX5L, VTN, SOX11, PPM1B, ABCG1, IL21, EP400, BMP10, TLR6, CAT, PDK4, CHRM3, CHD1, CDCA7L, SNRNP70, CLEC7A, PDYN, CCL15, TPM1, SMPD1, MAPK1, SF3B1, TNFSF12, NREP, MAP3K1, SPARC, VCAN, TAC4, ID1, N4BP1, BUD23, RARG, BID, TGFBR2, TRAF3IP2, SFRP4, CTSB, RABL6, STAT3, IPMK, EGFR, HOXA9, S100A8, BCL2, NFE2L2, PROK1, PNPLA8, ACSL5, JMJD1C, TNFSF14, MECP2, CLEC4E, NSD3, CD5, CDH1, MBD3, PRKCE, DECR1, AIMP1, MAP3K10, SENP6, RND3, DICER1, S100A9, DNM1L, TEAD2, SHH, PTBP3, ASXL2, TLR7, GPC1, CLEC10A, TGFBR1, TCOF1, WNT2, WNT7A, TERT, P2RY2, EIF2AK2, CUL4B, SPZ1, PRRX1, TEAD1, IFNA4, EMD, RET, CDK4, MEX3A, IL5, EAF2, LDB1, SRF, GMNN, TCF7L2, SPRY2, PTHLH, NOTCH1, TLR2, SRC, HOXA10, SAMSN1, ITGAV, SIRT3, IRF3, AURKB, LATS1, CHFR, UBA1, SUZ12, EOMES, HSPA4, ACSL4, EDN1, LIPE, NCOA3, LPL, ADAM17, CLDN4, ASIP, IKZF1, NTRK1, SATB1, ACTG1, EIF4E, NELFE, MAGEA11, CD44, RAF1, RUVBL1, MAFG, CREM, GPC6, ALCAM, MCF2, RARA, MYBL2, ATN1, DOCK3, MAFB, GLUD1, ARHGAP31, CDKN1B, PTCHD4, DUSP1, MTOR, MYB, RORC, PTP4A1, RALA, NELFA, MUC1, PRKAR1A, IL1A, SKI, PPARGC1A, IFNE, ADRA1A, MLXIPL, CTR9, CBX5, APOE, SMURF2, OSCAR, IL12A, LIMA1, CETP, ITGA6, H1-6, TCF21, BMP2, PLA2R1, CTNNB1, UBA6, APEX1, PHC2, HOXA3, MLLT3, BRD2, SGPP2, XRCC6, MMP9, CXCR4, ELF3, SOCS6, NKX2-3, CIP2A, SRPK1, PLA2G2A, PLCG2, TLR9, MDGA2, SLC48A1, TFAP4, TEK, F7, GFAP, FOXO4, C5AR1, CDK5, PSEN1, RNASEH2A, HOXA13, RBPJ, PSMB11, CXCL12, FOXC2, ASXL1, PRDM1, H3C14, KLF8, SAT1, ADAM10, IL13, EYA1, PRL, SFN, KDM3A, FLT1, TP63, ZDHHC2, OSM, CSF1, VGLL3, TSHZ3, ESR2, MYRF, TGIF1, PPP1R13L, DPY30, LHX6, LPAR2, FHIT, TOR1A, ADAMTS12, SDCBP, IL1RN, BLM, CRKL, ADRA1D, PAX3, CLDN2, ANTXR2, NT5E, IL37, FBLN5, DNMT3B, SHANK3, CKS1B, FOXN3, PELP1, OLR1, PRKG1, TFDP1, RASSF5, KLF5, WNT3, ROR2, HOXB3, XBP1, NEDD4L, CREBBP, HTATIP2, CISH, PAX5, HSF1, EZR, HBB, OGT, PIK3R2, CSF2, IL22, FMO3, POR, BMP7, DNMT3A, TBX2, ATIC, MYH10, PLCD1, ALDH2, NRG4, ONECUT1, DOT1L, KAT6A, CD38, CDKN2A, FANCD2, PELI1, PADI2, ITGA3, AKR1B1, KLF3, TP53BP2, TRPV1, PIN1, MMP1, FABP4, EIF2AK4, TRIM59, PPID, MAPK9, CASP4, SOCS1, WBP2, NR3C1, DLL4, BTG2, NPR1, TGM2, MAPK7, MAP4K4, RAB11A, BMX, BMP15, TAS1R3, CASR, SOX2, HNF1A, PINK1, TSC2, BTC, GNAI3, TMSB4X, XDH, PITX2, ELK1, LILRB4, KLF1, BDNF, BCL6, IKZF3, PPM1A, PGR, PAX7, ITGA2, KDM4C, ANGPTL2, SIGIRR, PHF8, COMMD1, UBE2I, NEK7, FAF1, NSUN6, CTSG, PARP1, ECSIT, SMYD1, ERG, LRP5, IL17C, PRDX4, ZGPAT, MAP2K1, SREBF1, FTMT, CLDN1, LYL1, CUL7, STAT5A, LLGL2, FGF7, HR, CCNC, HDAC11, TGFB1, EFNA3, MESP1, ZNF395, HIF3A, NAMPT, VEGFC, PSEN2, SIRT6, ID4, IGF2, CDK1, ERN1, IFNAR1, TAPBP, BCAR3, CDK5R1, UCP1, CCN3, PRKAA2, MAPT, MAPK10, SLC16A3, CACNA1C, HMG20A, TEAD4, PAX9, IKBKG, HOXB7, HIF1AN, PORCN, SRSF2, PAEP, ZBED6, HDAC4, MCM7, FCGR2A, TFAM, ACKR2, GNL3, ETV5, FBXO42, CST5, CREB3L2, RNF187, COLQ, GATA1, TGFA, PRDM16, APOA1, QKI, CD40LG, KMT2D, KLKB1, PTGER4, FGFR2, HOXD10, IL36R, PLA2G4A, ITGA5, MED1, IL6R, FADD, KLHL21, SLC13A1, NOG, IRF4, BCAR1, LCN2, ATXN3, SAMHD1, BCL10, EDA, DCAF1, NMNAT1, RIGI, DDX3X, HDAC5, MAP3K14, TP53, SCGB3A2, FST, DES, BCL2L1, SKP2, TFAP2C, SERPINC1, H1-2, CLPP, TFDP2, CYP27B1, CRH, SRPK2, PRKCA, RETNLB, XPC, IFNG, IHH, POU5F1, GNA12, NUPR1, GRHL2, LMNA, HNF4A, IGF1, PLN, PTEN, SOX1, IFNA6, SREBF2, TNFRSF11B, IL3, GABPB1, ALOX15, ADA, ZMPSTE24, GSK3B, IDH1, LGR4, WNT5A, GLIS2, SPP1, RGS2, TRAIP, ATF3, DLX4, HOXC11, CSF3, LIF, NLRP11, IL36A, NDRG1, CD24, ESR1, IL17F, NRG1, IL15, L1CAM, PAF1, PRKCQ, IFT57, BMPR2, EFEMP1, EHMT1, RBP4, SUMO3, TNFSF13B, FKBP8, BRCA1, RSF1, IER3, HFE, EHF, IRF6, GNE, TRAP1, GNB2, EDNRA, TGFB3, ABCB4, PLCL2, MKNK2, IFT88, IDH2, IFNA2, RDH16, BECN1, SOAT1, NR4A1, GAPDH, KDM5B, TRG, CD9, DNASE2, EREG, NOS1, CCL11, S1PR2, RNF2, TBX5, CALCA, NR1I3, NRXN1, PIP5K1A, NFATC2, MAPKAP1, JAG1, TCF3, ADIPOQ, SNAI2, CRYAB, NME3, NUMB, KITLG, SIRT1, MYC, CDC6, SPI1, LMNB1, PAK4, PKP2, BSG, RBX1, FGFR1, VDR, IL1R2, UCHL1, ANKRD42, POSTN, PFKFB3, NFATC4, PARP9, KLF11, PDCD4, MAPK3, MAD2L2, TLR8, FAAH, CD28, RAD51, CSNK2A1, GNAQ, AURKA, EP300, EZH2, KDM3B, PLK4, S100A12, RYR2, PNN, TRIM37, SERPIND1, SHARPIN, MMP12, CCN5, CYLD, TNK1, RLIM, FBXW7, TICAM1, GHRL, ILK, ANXA1, G3BP1, MEOX2, HCAR2, ATM, INSIG1, ROR1, STOX1, PHF21A, C7, CDK8, MYT1, ADIPOR2, SAA1, TF, SERPINF1, MTM1, CHEK1, FANCC, XIAP, EGF, STX3, SAV1, PPARG, CDX1, CDKN1A, RBCK1, RBL2, HOXC8, PSMB8, AKT2, KDM2B, HEXIM1, TAB1, CHRM4, CCL3, SELPLG, GLI1, IFNA7, SFRP1, CARD9, KRT17, SPHK2, UBA7, ANGPT2, SMAD7, STAT2, LGALS8, SH3GLB1, PTK2, IFNA21, IRF2, SPIN1, GLRX, IFNA17, SMAD3, CR1L, DACH1, PKNOX2, TLR4, JUNB, IFNL3, NET1, DUSP5, SPDEF, HOXA11, PRKCD, INSR, PPP3CA, HCAR1, SMARCD3, SUMO2, ST6GALNAC1, INHA, ELL2, LGALS3, ACKR3, MSX2, SIAH2, LRPAP1, HOXA5, ITGA4, PNPLA2, RELA, CHADL, PHLPP1, NF1, ITGB1, NPC2, UPF2, DCN, AGTR1, FOS, SPTLC2, GSR, EIF3E, GNA15, TRPC4AP, DPH5, DEF6, MEOX1, PLIN5, HRAS, ADORA3, IL36G, IGBP1, BNIP3L, MIB1, NEDD9, IFNK, KMT5B, YOD1, CCN1, LRBA, ERP29, SQSTM1, AMH, GH1, GUSB, TRAF6, EBF1, RBFOX2, PIK3R1, ALDH1A2, ANKH, BMP4, ACKR1, CXCL3, HOXC6, MARK2, SEMA3F, TAF4, H2AX, MAPK14, EIF4EBP1, PTPN3, SNX27, STAP2, LAMTOR1, NLRC5, RUNX3, CDX2, ATG7, CIDEC, SORT1, AREG, ACO1, SOX3, A2M, RARB, TRAF3, PDE6B, SPINT1, KEAP1, PBX3, TLR5, EEF1D, SP3, RRP1B, ATG5, NELFB, TEAD3, ZFP36, IFNL4, ST14, GABBR1, TRIM24, IRF7, JAK2, NUP133, ARSA, NOX1, MYOC, SOX4, IL36B, APLP2, SOX17, HSP90AB1, NFATC1, HGF, CDK19, BCLAF1, RC3H1, PTGS1, E2F7, IRAK4, CNOT7, STAU1, F2R, FZR1, AGT, UPF1, PLA2G2E, E2F1, NTRK2, SEL1L, CAMP, IFNA5, C3, NLRP12, PDX1, PSMD10, BMPER, NQO2, CDK2AP1, ETS1
Column: elife-67776-fig6-data3.xls-HPDE_SPP1_KO_vs_scr_gRNA-2000-2020_QIAGEN_All_rights_reserved
Caption: Ingenuity pathways analysis upstream regulator analysis comparing HPDE6c7 SPP1 knockout vs. HPDE6c7 scrambled gRNA

Genes (781): CTSB, KNG1, TBX2, DNAJB4, PROCR, VEGFD, MAML1, PES1, BPIFB1, PSEN1, MYC, FECH, GHRH, JAG1, KDM5B, EIF2B1, TLCD3A, FGFR1, ALOX5, FGF1, SMAD4, PKM, AR, CD69, NMNAT1, IL1B, FOXO4, SPHK1, HNF4A, BTRC, TRPS1, SFRP4, NCOR2, USP18, PLAC1, MAPK12, RECK, KAT2A, C1QBP, CCKBR, THBS1, PAK1, GAST, DYRK1A, ADAM17, BAX, BDNF, C5AR1, RB1CC1, ILKAP, MST1R, CALCOCO1, MEMO1, NOTCH1, IRF1, TGFA, PSMB11, CCN1, ERBB3, EGF, CSF2, ATF6, REL, NME1, LMNB1, PITX1, CYP1A2, DDX4, EIF3E, FOSL1, PTHLH, TEAD4, IFRD1, CSNK2B, PPP2CA, RND3, NSD3, PIK3CG, FOXO3, SRGAP1, GLIS2, RBBP8, CD24, CIITA, PRMT1, ABCB4, CAMKK2, P2RY2, JUN, KHDRBS1, CDH13, SRA1, SMO, FOSB, CDC73, MRTFB, TEAD2, AIF1, PELP1, HMGB2, ESR1, CEBPA, S100A12, PIAS1, THRB, DACT3, CSNK2A1, PRKDC, STAT3, HNF1B, BMP4, APBB1, CCN2, BCAR3, LIMS1, PHIP, MAP2K7, ABL1, KLF9, CCND2, CIC, SRPK2, TRPC1, MAOA, EIF4H, NGFR, CRTC2, SP4, YBX3, WNK4, SPZ1, YY1, RALGDS, DDIT3, CCND3, SYVN1, GPBAR1, IFNA2, ZNF106, EXT1, ITGB4, VHL, GOPC, SNIP1, GPI, TSC2, YWHAB, THBS4, SRSF3, CCNDBP1, HIC1, THRAP3, FUS, TNF, CXCR3, AKT1, PMS2, MCL1, GMNN, LRP6, IDH2, MTPN, RPLP0, DAZ2, TEAD1, PPARGC1B, CD2, ARHGAP31, CCNT1, AGT, FOXP3, SOX1, NR2C2, MAP3K3, IRS2, SKP2, FGFR4, IL10RA, NTRK2, CYP19A1, ETS1, PRMT2, WNT1, ARHGEF2, MYCN, CXXC4, MACROH2A1, ADCY2, NIBAN2, KL, MUCL1, MAT2B, NR5A2, ISX, MMP2, NFKB1, ADORA2A, PECAM1, PLSCR1, RRAD, FASLG, RNF31, PER1, DPH1, SAA1, TAPBP, PLAUR, SNRK, ATAD2, TFRC, OLA1, XPO1, SMAD3, DNAJB6, CGA, EZH2, PDLIM2, EIF4EBP1, REM2, NFIX, AKAP12, RBM14, H1-2, B2M, ZIC2, SERPINF1, CNR2, GPER1, HOXB13, EDN3, DAPK3, PTPRF, JARID2, SUB1, WNT3A, KCNJ12, HTATIP2, PRNP, MUC4, INHBB, PIWIL2, SLPI, SLC25A13, EIF4A3, PAF1, EN1, LAMC1, HIF1A, SUMO1, PTPN2, USF2, POU5F1, PDGFC, ARHGEF1, CTNNAL1, TAP1, ZNF652, SSB, RPTOR, MEN1, PTEN, RASSF1, ZFHX3, CLDN2, NFKBIA, CRYAB, BTG2, CAMK2N2, GLI2, AKR1B1, YAP1, JMJD6, NRIP1, SRSF2, MFGE8, DICER1, TBP, TP63, IFNL1, NDUFA13, PTPN11, BMP2, ATM, VCAM1, LCAT, IQGAP1, RBL1, KDM3A, IFNE, CREB1, CDC42, RBL2, NAE1, FGF9, AKIRIN2, MECOM, DIRAS3, TET2, OGA, CDC27, GSK3B, FGF8, ACTL6A, ERBB2, RBPJ, NPPA, ELAVL1, CBL, KLF10, ZEB2, SRC, EWSR1, ADAM10, URGCP, MCF2L, IGFBP5, TGFB1, SAV1, EPHB4, HRAS, RDH16, CXCR1, ATP8B1, STAT5A, SMARCB1, PLCG1, PIK3C3, IGFBP7, NPC1, BAD, FOXF2, GPD1, RB1, PHB1, CERT1, TFF2, MSH2, MAVS, CYP1B1, PTGS1, BGN, NR2E1, PRKACA, IRF2, PRKAR1A, GPC3, NHERF1, F7, BSCL2, PLAC8, KRAS, IHH, SOX6, UBTF, CCR1, SLC39A4, CCDC80, MAP3K1, NRG1, EGLN1, PTCH1, EIF2AK2, SERTAD1, RC3H1, CDH1, CCN5, GDF15, IFNG, JAK1, PER2, PRL, PLAT, DAXX, CXCR4, N4BP1, AVP, AGTR1, LEP, DYRK1B, TLR9, PRDX2, MAP3K5, SNAI2, PPP1R15A, AGER, NCOA2, ACKR3, KLF8, NHERF2, MST1, CYP2C9, IQGAP2, MAP2K6, MEX3A, IL2RG, CDC25B, FLI1, RCE1, IL24, SST, FLOT1, STX2, MIF, MEF2A, CSF1, CDH16, RBM5, BSG, ADRA2B, GATA6, A2M, BAK1, C5, MIA, F2, GON4L, DNM2, FHL2, SYK, NFATC1, PTK2, PRKCB, ANGPT1, BCLAF1, CTNNBIP1, NLRP12, FGF2, ECT2, IGFBP2, NR4A3, WNT11, ITK, DYSF, PRKG1, LLGL2, CFB, ERBB4, EIF2AK3, AHNAK, PIK3R1, FN1, KLF4, EP300, NASP, IL6ST, RPS6KB1, STAT5B, PRKCH, TXNIP, VENTX, SP3, TOB1, PINK1, ACTN4, AREG, TEX11, ADRA1B, NDUFAF3, GRP, SP2, BRD2, NSUN6, EIF3I, IRF5, MDM2, LIN28A, RAC1, PARP1, ATF2, DUSP1, NCOR1, CCR2, SULF1, VAV1, GNAS, MLH1, PSMD10, S100P, F2R, TP73, STK3, DHX9, CCDC62, XIAP, PIM2, FGFR3, SOCS3, AZGP1, SLC9A3, PRKCZ, PLAU, RELB, RRP1B, ALDH1A2, CDKN1C, STING1, RPRD1B, FGF7, ZIC1, GPC6, BANP, TFDP1, CAPNS1, MAPK8IP1, GJA1, GAB2, MGAT4A, C3AR1, PSMB9, CEL, TAF4, MKNK1, THPO, CLTC, PRKCA, GTF2I, AHR, IKBKE, RLN2, PTPN6, IRF9, UBE2I, SGK1, DGCR8, SOX17, PTPRC, CCL2, TNFSF12, GHR, MSX2, IKBKB, EBI3, E2F8, WNT4, SOX2, HEXIM1, ARF1, HGF, BCL2, IFI30, JUND, BCAP31, CCN4, H2AZ1, KLF5, TOB2, S1PR1, WNT7B, TGFBR1, PPM1D, CDX1, MAPK3, GTPBP4, KIF1B, PPP5C, RUNX2, ZBTB17, KCNE2, GNAI2, GDNF, CINP, MEF2D, SNW1, SOX11, APP, DKK1, TNIK, TNIP1, AXIN1, ATP8A2, CEBPD, NTF4, GALR1, NKX2-1, TARDBP, NCK1, CHUK, ID2, PTTG1IP, NOP58, TP53INP1, HOXA4, RFXANK, CSF1R, TMEM8B, SIX3, CDK20, PTP4A1, PTOV1, ACVR1C, PTTG1, DKK2, CDKN1B, ERAP1, NFIC, GNAQ, TACSTD2, FZR1, NFKB2, CELA1, STAP2, PDPK1, TRAF4, MCF2, ILK, VIP, EPCAM, CYP1A1, TF, RXRA, NQO1, ATIC, GRN, U2AF2, HRG, RAP1GAP, VIPAS39, NCOA3, VDR, TSC22D3, PPARA, AP1M1, HMOX1, PAX5, BTNL2, PRKCI, DTX1, BAG1, SETD7, STAT1, RHOA, NOTCH3, MRTFA, PSMD14, ETV5, NAMPT, S100A1, RUNX3, NF1, PCDH11Y, SIRT1, RAC3, UBA1, PIN1, SEPTIN9, RNASEH2A, HDAC7, MED15, KCNIP3, SFRP1, FBXO4, STC1, BCL2L11, SULF2, IGF1, PTPRU, SOX3, MBD3, NUMBL, GAL, PRKCG, VEGFA, FGF19, EIF2S1, CCDC88C, PTH1R, ATE1, MAPK1, ID1, MAPT, IDH1, PLK1, TFPI2, OGT, WNT5A, PDE3A, PXN, COX4I1, UBE2D3, SMARCA4, ATF3, MYBL2, RUVBL2, ORAI3, LGALS3, POU2F1, NDRG1, ITGA5, PORCN, DDX5, CASR, PLCL2, HDAC3, NRAS, RBCK1, PLCL1, IFI16, BCL3, TNFSF10, SPI1, SHCBP1, NEDD9, HES3, ADCYAP1, KLHL2, INPP5D, ROCK1, PPP1R1B, MUC1, CDH2, MAP2K5, NQO2, SHH, GLI3, CTBP2, BRAF, PIK3CA, DAB2, NUDT21, UBR5, LTBP4, PRKD1, IL3, NLRC5, ISG15, FOXO1, NF2, OSM, BCAR1, ITGB3, GHRHR, AGAP2, DDX3X, SP1, MTA1, RET, ATP2A2, FZD7, E2F2, PRKCE, ULBP1, FOXF1, DGKZ, HBP1, WNT5B, TGFBR2, RNF187, IL6, PSAP, MMP9, TWIST2, KRT10, RNMT, ESRRG, DDX17, ARAF, COL18A1, CDKN1A, POLR2A, CEBPB, MAPK7, PRKN, KRIT1, TRPC3, HOXB9, HMGA1, VTCN1, RASSF7, ZMIZ2, SNAI1, GPS2, HBEGF, FBXO31, KAT5, MAP2K4, LMO4, RELA, ROR2, FAM3B, NODAL, CTSG
Column: elife-67776-fig3-data3.xls-DBA_duct_cluster_0_vs_2-2000-2020_QIAGEN_All_rights_reserved
Caption: structure, and force generation may be important for pancreatobiliary cell function and maintenance (Figure **3**)  Ingenuity pathways analysis upstream regulator analysis comparing duct cluster 0 vs. 2, duct cluster 4 vs. 1, and duct cluster 4-Dbmt1+Ly6d+ vs. 4

Paper: PMC8184217 (part 3 of 4)
